Paper: PMC8232970
Gene lists read by software from the paper's tables and supplementary files (Rummagene). Names were converted to human gene symbols, whatever the organism studied; row order is not kept.

Column: ott-14-3833.nxml--Gene_Symbol
Caption: 9 downregulated circRNAs (Figure 2E). The basic characteristics of these circRNAs are described in **Table 1**  The Basic Characteristics of Enzalutamide Resistance-Related circRNAsGSTP1DLG1DYMBCL11BATP13A1SMG5SPECC1LUBR5AARSTMCO3LOC100506779BICD2C1orf38
Genes (12): BCL11B SMG5 THEMIS2 GSTP1 SLC9D1 SPECC1L ATP13A1 DYM UBR5 AARS1 BICD2 DLG1
